Paper: PMC12311037
Source: Rummagene, which extracts columns of genes from supplementary tables. Genes are given as human symbols even where the study used another organism, and not in the table's order.

Column: 41467_2025_61242_MOESM8_ESM.xlsx-miniPool_sgRNA-MAP2K1
Genes (363): ABCC4, ABHD11, ABHD5, ABL1, ACAD8, ACAT1, ADCY7, ADGRE5, AIFM1, AKT1, ALAD, ALYREF, AMDHD2, ARFGAP1, ARG2, ARIH2, ASNS, ASS1, ATP5PD, ATR, ATXN7L3, AURKA, AURKB, B2M, BACH1, BCAT2, BCL2L1, BNIP3L, BOLA3, BPTF, BRAF, C14orf132, C1QBP, CABYR, CAD, CAMK2D, CBS, CD44, CD46, CD47, CD55, CD59, CDC7, CDK4, CDK6, CDKN2A, CDKN2AIP, CEPT1, CES2, CETP, CHCHD1, CHD2, CHEK1, CHKA, CHMP2A, CHUK, CLEC16A, CLEC18C, CMAS, CMIP, CMPK1, CNOT7, COG3, COG8, COQ10B, COQ8B, COQ9, CSDE1, CSF1R, CXCL10, CXCL12, CXCR4, CYCS, CYP11A1, CYP51A1, CYRIB, DARS2, DCK, DDX19B, DEK, DHCR7, DHODH, DLAT, DNAJC4, DNM1L, DNMT1, E2F4, ECD, EDC4, EGFR, EIF2AK4, ENTPD4, ENTPD6, EWSR1, FADD, FAF2, FASN, FBXL2, FDPS, FECH, FGF1, FIBP, FKBP1A, FLT3, FNDC3B, FOXRED1, FXR1, G6PD, GAP43, GC, GCN1, GFPT1, GIGYF2, GLRX5, GLS, GLUD2, GLUL, GNPNAT1, GOT1, GPN2, GPX1, GPX4, GSK3B, GTPBP6, HDAC1, HDAC2, HDAC4, HEPH, HIF1A, HK2, HMGCR, HMGCS1, HMOX1, HMOX2, HNRNPAB, HSD17B10, HSP90AA1, HSPA1A, ICAM1, IDH2, IFI16, IFI27L2, IFIH1, IFNAR2, IFNGR1, IFNGR2, IFNLR1, IL18, IL1B, IL6ST, IMPDH1, IRAK4, IRF1, IRF2, IRF9, ISCA2, ITFG1, ITPRIPL1, JAK1, KIAA2013, KRAS, LARP7, LDLR, LIAS, LRRK2, MAP2K1, MAP2K2, MAPK1, MAPK3, MAPK8, MARS2, MCL1, MDH2, MDM2, MECR, MELTF, MEN1, METTL17, MFN2, MGMT, MICA, MRM2, MRM3, MRPL17, MRPL4, MRPS2, MRPS31, MT1A, MT1G, MT2A, MTFMT, MTG1, MTIF2, MTO1, MTOR, MTRF1L, MUC1, MYC, MYO7A, NAA60, NAGK, NAPG, NCR3, NDUFA1, NDUFA10, NDUFA11, NDUFAF3, NDUFAF8, NDUFB7, NDUFC1, NDUFS1, NDUFS2, NDUFS8, NDUFV1, NEU3, NNMT, NOL3, NONO, NR3C1, NR5A1, NSA2, NT5E, NUBPL, NUDT15, NUTF2, OGA, OGT, OPTN, OR5D13, OSBP, OTUD5, OXNAD1, P2RX4, PCBP1, PCF11, PCK1, PCYT1A, PCYT2, PDF, PDGFRA, PDIA3, PDP2, PDPK1, PFKFB3, PGM3, PGS1, PIAS3, PIK3CA, PIK3CD, PLK1, PLPPR1, PNPLA6, POLE3, POLG2, PPARGC1A, PPIL1, PRDX5, PRKRA, PROCA1, PRUNE1, PSMA6, PSMA7, PTCD3, PTK2, PTPN2, RAB35, RAD9A, RBFOX2, RBM6, RCBTB1, RIOK2, RPIA, RPL12, RPL18, RPS15, RPS6KB1, RPUSD3, RRM1, RRM2, SAMHD1, SBNO1, SCAP, SCGB1A1, SDHA, SDHC, SGF29, SLC25A46, SLC27A4, SLC28A1, SLC28A3, SLC29A1, SLC2A1, SLC35A1, SLC35A2, SLC35A3, SLC35B4, SLC35D1, SLC35D2, SLC35E1, SLC35H1, SLC3A2, SLC7A11, SLC9A5, SLMAP, SLU7, SMO, SNRPD3, SOD1, SON, SP100, SPPL2A, SRC, SREBF1, SRP14, STAT1, STAT2, STAT3, STAT6, STING1, SYK, TFRC, TIMMDC1, TK1, TK2, TKT, TLE4, TMCO6, TMED10, TMED2, TMEM41B, TNFSF10, TOP1, TOP2A, TOPBP1, TREX1, TUBGCP2, TXN, TXNIP, TXNRD1, TYMS, UAP1, UBA6, UBIAD1, UCK1, UCK2, UMPS, UPP1, UQCRC1, UQCRFS1, UROD, USB1, UXS1, VPS16, VPS18, VPS33A, VPS4A, WDR20, XPR1, YARS2, YWHAE, ZC3H7A, ZCRB1, ZNF511

Column: 41467_2025_61242_MOESM17_ESM.xlsx-Fig_S8-Unnamed_1
Genes (8): BAD, BAK1, BAX, BBC3, BCL2L1, BID, MCL1, PMAIP1
